Paper: PMC10806851
Gene lists read by software from the paper's tables and supplementary files (Rummagene). Names were converted to human gene symbols, whatever the organism studied; row order is not kept.

Column: v1.xml-Table_1-Nearest_Gene
Genes (10): CDAN1, CELSR2, CEP85L, FTO, IL6, LPA, MECOM, MYRF, PALMD, SLMAP
